Paper: PMC5720906
Gene lists read by software from the paper's tables and supplementary files (Rummagene). Names were converted to human gene symbols, whatever the organism studied; row order is not kept.

Column: NIHMS905661-supplement-1.pdf-2-EphB2
Caption: prior to immunoblotting were consistent with this antibody binding to sEphrin-B2 in the oligomers (**Supplementary Fig. 1**)
Genes (11): ADAM10, ADAM12, ADAM15, ADAM8, ADAM9, MMP1, MMP2, MMP3, MMP7, MMP8, MMP9
